Source: Rummagene, which extracts columns of genes from supplementary tables. Genes are given as human symbols even where the study used another organism, and not in the table's order.

Genes (666): ABCB11 ABCC1 ABCG2 ABCG8 ABL1 ABL2 ABRAXAS1 ACACA ACE ACSL6 ACTA2 ACVR1B ADD1 ADH1B ADH1C ADH7 ADIPOQ ADRB3 AGER AIP AKAP13 AKT1 ALDH2 ALK ALOX12 ANTXR1 APEX1 APOBEC3A APOBEC3B AR ARHGAP26 ARHGEF12 ARID1A ARID1B ARL11 ARL6IP5 ARNT ASCC1 ASPSCR1 ATF2 ATF7IP ATG10 ATG5 ATP2A2 ATP2A3 ATR AXIN1 AXIN2 BACH1 BAG1 BAP1 BAX BCL10 BCL2 BCL3 BCL6 BCL7A BCR BHLHE40 BLM BMP2 BMP4 BMPR1A BMPR1B BRAF BTNL2 BUB1 BUB1B C18orf54 CALR CASP10 CASP3 CASP5 CASP7 CASP8 CASP9 CASR CAV1 CBFB CBL CCDC6 CCL2 CCL5 CCN1 CCNE1 CCR2 CCR5 CD14 CD209 CD226 CD28 CD44 CD80 CD82 CD83 CD86 CDC73 CDH13 CDH17 CDK2 CDK4 CDK5 CDKN1A CDKN1C CDKN2B CEBPA CFTR CHFR CHIC2 CHRNA3 CHRNA5 CHRNA6 CHRNB3 CHRNB4 CLDN2 CLOCK CLPTM1L CNTROB COL7A1 COMT CP CPNE3 CR1 CR2 CREB1 CREBBP CRP CRTC1 CSE1L CTBP1 CTC1 CTHRC1 CTNNB1 CTRC CXCL12 CXCL8 CXCR4 CYLD CYP11A1 CYP17A1 CYP19A1 CYP1A2 CYP1B1 CYP2A6 CYP2C19 CYP2D6 CYP7A1 DAB2IP DCC DDB2 DDIT3 DEFB4A DEK DES DICER1 DIS3L2 DKC1 DLC1 DLEC1 DMRT1 DNMT3A DNMT3B DOCK8 DSG2 EFNA1 EGF EGFR EGLN1 EGLN2 EHBP1 ELANE ELP1 ENO1 EP300 EPCAM EPHB1 EPHB2 EPHX1 ERAS ERBB2 ERCC1 ERCC3 ERCC4 ERCC5 ERCC6 ESCO1 ESCO2 ESR2 ESRRG ETV6 EWSR1 EXO1 EXT1 EXT2 EZH2 FAH FAN1 FANCA FANCC FANCD2 FANCG FANCI FANCM FAS FASLG FAT4 FBXO10 FBXW7 FEN1 FGF23 FGFR3 FGFR4 FLCN FLT1 FLT3 FLT4 FMN1 FOLR1 FOXE1 FOXF1 FOXO1 GAB1 GADD45A GALNT12 GATA1 GATA2 GBA1 GCNT1 GDF15 GDNF GJB2 GJB6 GMPS GNAI2 GNAQ GNB3 GNMT GOLGA5 GPC3 GPC4 GPC5 GPR101 GPX1 GREM1 GSPT1 GSTA1 GSTM3 GTF2H1 HAVCR1 HAVCR2 HDAC9 HFE HIP1 HLA-A HLA-B HLA-DPB1 HLA-DQA1 HLA-DQB1 HLA-DRB1 HLA-G HMBS HMGA2 HMMR HMOX1 HNF1A HNF1B HOXB13 HPN HRAS HSD17B2 HSD3B2 HSPA13 HSPA1B HTATIP2 ICAM1 ICAM5 ICOS IDH1 IFNA17 IFNG IFNL3 IGF1 IGF2 IGF2R IGFBP3 IGFBP5 IKZF1 IL10 IL12A IL12B IL12RB1 IL13 IL15RA IL16 IL17A IL18 IL1B IL1RN IL2 IL23R IL27 IL32 IL37 IL4 IL6 IL7 ING1 IQGAP1 IRF1 IRF4 IRGM IRS1 IRX4 ITGA2 ITGA9 ITK JAK2 JUN KCNQ1 KDR KDSR KIF1B KIT KITLG KLF6 KLHDC8B KLK2 KLK4 KLLN KMT2A KRAS KRT17 L1CAM LAPTM4B LBP LEF1 LEPR LGALS3 LHB LHCGR LIG4 LIN28B LMO1 LMO2 LOX LPP LRP5 LTA LYL1 LZTS1 LZTS2 MAD1L1 MAD2L1 MAGEC1 MAML2 MAP3K1 MAP3K8 MAX MBD2 MBD4 MBL2 MC1R MCC MCPH1 MDM2 MEFV MET MFHAS1 MGMT MICA MIER3 MIF MINPP1 MITF MKKS MLF1 MLH3 MLLT10 MLLT11 MMP1 MMP14 MMP2 MMP3 MMP7 MMP9 MN1 MORF4L1 MPO MRE11 MRTFA MSH3 MSMB MSR1 MTAP MTNR1A MTNR1B MTOR MTR MTRR MUC1 MUC5AC MXI1 MYB MYC MYCL MYH11 MYLK NAT1 NCOA3 NCOA4 NDUFA13 NEK2 NFKB1 NHP2 NKX2-1 NKX3-1 NME1 NOC3L NOD2 NOP10 NOS2 NOS3 NPC1 NPM1 NQO1 NQO2 NR1H2 NR4A3 NRAS NSD1 NSD3 NTRK1 NUMA1 NUP214 ODC1 OPCML PALLD PARP1 PAX3 PAX5 PAX7 PAX8 PBX1 PCK2 PCM1 PDCD1 PDCD6 PDCD6IP PDE11A PDGFB PDGFRA PDGFRL PEG10 PER2 PGC PGR PHB1 PHF6 PHOX2B PICALM PIK3CA PIK3CD PIN1 PLA2G2A PLCE1 PLD2 PML POLB POLD1 POLE POLH POLI PON1 POT1 POU2AF3 POU5F1 POU5F1B POU6F2 PPARG PPARGC1A PPARGC1B PPM1D PPP2R1B PPP2R2A PPP2R5B PRCC PRDM2 PRDX2 PRF1 PRKAA1 PRKAR1A PRKCA PRKDC PRKN PRRC2A PRSS1 PSCA PSIP1 PTCH1 PTCH2 PTGER4 PTGIS PTHLH PTPN11 PTPN12 PTPN13 PTPRCAP PTPRJ RAD50 RAD51 RAD51D RAD54B RAD54L RAP1GDS1 RARA RASA1 RASSF1 RB1CC1 RBBP8 RBM15 RECK RECQL4 REV3L RFX6 RGS17 RGS22 RHBDF2 RINT1 RNF139 RNF6 RPS20 RPSA RRAS2 RRP1B RSPO1 RTEL1 RUNX1 RUNX3 SAA1 SBDS SDHA SDHAF2 SDHB SDHC SDHD SELE SEPTIN9 SERPINA1 SERPINB4 SERPINE1 SH2D1A SH3GL1 SHBG SLC11A1 SLC14A1 SLC25A13 SLC49A4 SLC67A1 SMAD3 SMAD4 SMAD7 SMARCA2 SMARCA4 SMARCE1 SMO SMYD3 SOD2 SOS1 SPARC SPINK1 SPINK7 SPP1 SPRY4 SRC SRGAP1 SRY SSX1 SSX2 STAT1 STAT3 STAT4 STAT5B STK17B STRADA STX11 STX1A STXBP2 SUFU SULT1A1 SUV39H2 TAF15 TAL1 TAL2 TCF3 TCL1A TCL1B TCN2 TET2 TFE3 TFR2 TGFBR1 TGFBR2 TGFBR3 TGM3 THBS1 THEMIS2 TIMP2 TIMP3 TIMP4 TINF2 TLR2 TLR3 TLR4 TLR9 TMC6 TMC8 TMEM127 TNFAIP2 TNFRSF10A TNFRSF10B TNFRSF11B TNFRSF6B TNFSF8 TOPBP1 TOX3 TP53BP2 TP63 TP73 TPP1 TRIM24 TRIM33 TRIM37 TSC1 TSC2 TSHR TWIST1 TXNRD2 TYMS TYR UGT1A1 UGT1A10 UGT1A7 UGT2B17 UNC13D UROD VDR VEGFC WAS WRAP53 WRN WT1 WWOX XIAP XPA XPC XRCC2 XRCC4 XRCC5 XRCC6 XRN2 YBX1 YTHDC2 ZBTB16 ZBTB20 ZFHX3 ZNF350
Column: oncotarget-07-37803-s002.xls-S10-Unnamed_1
Caption: were used as the test set. Based on the gene ranking results of ToppGene (**Supplementary Table S10**)

Paper: PMC5122350
